Paper: PMC3508169
Gene lists read by software from the paper's tables and supplementary files (Rummagene). Names were converted to human gene symbols, whatever the organism studied; row order is not kept.

Column: v1.xml-Table_1-Name
Genes (22): ALDH7A1 PROCR TUBA1C HSPD1 ATP1B3 CHL1 ITGB1 FASN HLA-DRA PTGFRN CD109 PTPRF ADGRG1 GOT2 ART3 ITGAV NME1 ITGA6 IGSF8 ADAM10 BST2 HLA-DRB1
